Paper: PMC4835894
Source: Rummagene, which extracts columns of genes from supplementary tables. Genes are given as human symbols even where the study used another organism, and not in the table's order.

Column: 12974_2016_Article_551.nxml--Gene_name
Caption: or R&D Systems (Minneapolis, MN, USA): fluorescein isothiocyanate (FITC)-conjugated anti-CD4 (RM4-5), CD8 (53-6.7), Ly-6G (**1**)  Specific primers for cytokines, chemokines, type I IFNs, and ISGs used in real-time qRT-PCRIL-6TNF-αIFN-αIFN-βCCL2CCL3CCL4CCL5IRF3IRF5IRF7RIG-IMDA5PKRSTAT12′5′-Oas1Oasl-1Mx1Mx2ISG49ISG54ISG56β-actin
Genes (14): IFIH1, IFIT1, RIGI, CCL2, STAT1, IL6, IRF5, CCL4, CCL5, CCL3, IFIT2, IRF3, IRF7, EIF2AK2
